Gene lists read by software from the paper's tables and supplementary files (Rummagene). Names were converted to human gene symbols, whatever the organism studied; row order is not kept.

Genes (6): CALCA, FBP1, IER3, IL12B, BBS4, SOD2
Column: 13072_2015_Article_35.nxml--GO_ID
Caption: of glycolysis,’ ‘negative regulation of systemic arterial blood pressure,’ and ‘response to protozoan’ (Table **3**)  Enriched GO terms among the sex-associated CpGs from the meta-analysisGO:0045820IER3FBP1GO:0003085CALCASOD2BBS4GO:0001562IL12B

Genes (13): GNAS, UBE3A, SLC22A3, PPP1R9A, GRB10, INPP5F, DLGAP2, DLK1, PHLDA2, RB1, KCNQ1, BLCAP, PLAGL1
Column: 13072_2015_35_MOESM5_ESM.xlsx-Tabelle1-Additional_file_4_Imprinted_genes_annotated_to_significant_SMAs

Genes (12): EWSR1, UGDH, CRISP2, NRXN2, PYCR1, TSPAN2, PRDM15, ATXN10, ZDHHC12, GTF3C3, SMPD3, KLF1
Column: 13072_2015_35_MOESM3_ESM.xlsx-Tabelle1-Unnamed_10

Genes (71): HTR2A, HSD17B4, SRD5A2, WT1, CYP11A1, SHBG, ESR2, SOX2, AKR1C2, HSD17B1, KISS1, CYP19A1, POMC, SRD5A1, LHCGR, PRL, PROP1, HSD17B7, TRIM37, SRY, ERCC2, HSD17B12, RDH5, BMPR1A, NOS3, MKRN3, HSD17B11, AMH, AKR1C3, UTY, HSD17B13, ANOS1, HSD3B1, SOX10, TBX3, HSD17B10, HSD17B2, LHB, SLC29A3, ERCC3, AR, NR3C1, ESR1, TPH2, HSD17B14, NR3C2, IGF1, HSD17B6, GH1, KDM6A, LEP, HSD11B2, HSD17B3, ALB, NR5A1, CGA, NOS1, KISS1R, HSD11B1, HSD3B2, GNRHR, TTR, CYP21A2, PPARA, ATM, INSR, PPP1R1B, IGF2BP2, HSD17B8, NR0B1, AKR1C4
Column: 13072_2015_35_MOESM4_ESM.xlsx-sex-genes-Additional_File_3_Sex-related_genes_considered_for_enrichment_analysis

Paper: PMC4615866
